Paper: PMC13351343
Source: Rummagene, which extracts columns of genes from supplementary tables. Genes are given as human symbols even where the study used another organism, and not in the table's order.

Column: CTM2-16-e70732-s003.xlsx-ST_6-Unnamed_13; CTM2-16-e70732-s003.xlsx-ST_7-Unnamed_6
Genes (178): ABCA1 ABCG5 ABCG8 ABO ADAMTS7 AGPAT4 AKAP13 AMBRA1 AMT ANGPTL4 ANKRD55 ANKS1A APOB APOC1 APOE ARHGAP26 ARHGAP42 ARHGEF26 ARVCF ASZ1 ATP1B3 ATXN2 BCAM BCAS3 BMP1 BMPR1B BPTF BSND BTBD16 CASZ1 CCM2 CD300LG CDC123 CDC25A CDC25C CDH13 CELSR2 CETP CFAP161 CMIP CNNM2 COL4A1 COL4A2 CUX2 CYP26A1 DAB2IP DCLRE1B DHODH DOCK5 EDEM2 EDNRA ELL FES FGD5 FGD6 FGF5 FLT1 FN1 FOXC1 FOXP2 GALNT2 GGCX GIGYF2 GIPR GUCY1A1 HECTD4 HGFAC HHIPL1 HMGCR HNRNPUL1 HORMAD1 HTRA1 IFIH1 IGF2BP1 IGF2R IL6R INA INPP5B ITGB5 JCAD KANK2 KAT2A KCNK5 KDF1 KDM4B KIAA0040 LDB2 LDLR LIPA LPA LPL LRCH1 MAP1S MARK3 MCF2L MIA3 MITF MLX MORF4L1 MRAS MYBPHL MYO1F MYO9B N4BP2L2 NAT2 NDUFAF6 NECTIN2 NFU1 NOS3 NOTCH1 OSM OTUD7B PCSK9 PHACTR1 PLEKHG1 PLG PLPP3 PLTP PPP2R3A PRDM16 PREX1 PRIM2 PRKAG3 PRKCE PRKD2 PRTFDC1 PTPN22 QSER1 R3HCC1L R3HDM2 RAC1 REST RFLNA RPH3A RSPH6A SBF2 SCARB1 SERPINH1 SF3A3 SHROOM3 SIPA1 SIRT3 SKAP1 SKI SLC12A5 SLC22A1 SLC22A2 SLC22A3 SLC2A12 SLC44A2 SLCO1B1 SMAD3 SMARCA4 SMG6 STN1 SWAP70 TBX20 TCF20 TCP11 TENT4A TMEM106B TMEM41B TOM1L2 TOMM40 TRIM5 TSPAN14 TWIST1 VCL VEGFA VPS11 WDR12 WWP2 ZFPM1 ZFPM2 ZHX3 ZNF335 ZNF420 ZPR1

Column: CTM2-16-e70732-s003.xlsx-ST_11-Supplementary_Table_11_SuSiE_and_FINEMAP_fine-mapping_of_multivariate_ASCVD_mvASCVD_lead_SNPs
Genes (170): ABCA1 ABCG5 ABCG8 ABO ADAMTS7 AGPAT4 AKAP13 AMBRA1 AMT ANGPTL4 ANKRD55 ANKS1A APOC1 APOE ARHGEF26 ARVCF ASZ1 ATP1B3 ATXN2 BCAM BCAS3 BMP1 BMPR1B BPTF BSND BTBD16 CASZ1 CCM2 CD300LG CDC123 CDC25A CDC25C CDH13 CELSR2 CETP CFAP161 CNNM2 COL4A1 COL4A2 CUX2 CYP26A1 DAB2IP DHODH DOCK5 EDEM2 EDNRA ELL FES FGD5 FGD6 FGF5 FLT1 FN1 FOXC1 FOXP2 GALNT2 GGCX GIGYF2 GIPR GUCY1A1 HECTD4 HGFAC HHIPL1 HMGCR HNRNPUL1 HORMAD1 HTRA1 IFIH1 IGF2BP1 IGF2R IL6R INA INPP5B ITGB5 JCAD KANK2 KAT2A KCNK5 KDF1 KDM4B KIAA0040 LDB2 LDLR LIPA LPL MAP1S MARK3 MCF2L MIA3 MITF MLX MORF4L1 MRAS MYBPHL MYO1F MYO9B N4BP2L2 NAT2 NDUFAF6 NECTIN2 NFU1 NOS3 NOTCH1 OSM OTUD7B PCSK9 PHACTR1 PLEKHG1 PLG PLPP3 PLTP PPP2R3A PRDM16 PREX1 PRIM2 PRKAG3 PRKCE PRKD2 PRTFDC1 QSER1 R3HCC1L R3HDM2 RAC1 REST RFLNA RPH3A RSPH6A SBF2 SCARB1 SERPINH1 SF3A3 SHROOM3 SIPA1 SIRT3 SKAP1 SKI SLC12A5 SLC22A1 SLC22A2 SLC22A3 SLC2A12 SLC44A2 SLCO1B1 SMAD3 SMARCA4 SMG6 STN1 SWAP70 TBX20 TCF20 TCP11 TENT4A TMEM106B TMEM41B TOM1L2 TOMM40 TRIM5 TSPAN14 TWIST1 VCL VEGFA VPS11 WDR12 WWP2 ZFPM1 ZFPM2 ZHX3 ZNF335 ZNF420 ZPR1
